Gene lists read by software from the paper's tables and supplementary files (Rummagene). Names were converted to human gene symbols, whatever the organism studied; row order is not kept.

Genes (7): ADAM8, DNAL1, LZTR1, OSTC, PTPN11, STAG1, STAG2
Column: Table2.docx-0-Variable_1

Paper: PMC12256299
